Paper: PMC4736000
Gene lists read by software from the paper's tables and supplementary files (Rummagene). Names were converted to human gene symbols, whatever the organism studied; row order is not kept.

Column: BMRI2015-935903.nxml--Gene
Caption: the manufacturer's instructions. Primer sequences and endogenous control for these reactions were exhibited in **Table 1**  Primers for real-time PCRALBα-SMACK19CD31CD68DesminE-cadherinTGF-β 1GAPDH
Genes (5): ALB CD68 GAPDH KRT19 PECAM1
